Paper: PMC11088765 (part 1 of 4)
Gene lists read by software from the paper's tables and supplementary files (Rummagene). Names were converted to human gene symbols, whatever the organism studied; row order is not kept.

Column: 12967_2024_5268_MOESM2_ESM.xlsx-S2_GWAS_genes_from_DisGeNet-Table_S2_GWAS_genes_for_each_cancer_from_DisGeNET_database
Genes (1345): AANAT AARS1 ABCA1 ABCA4 ABCA8 ABCB1 ABCB11 ABCC1 ABCC11 ABCC2 ABCC4 ABCF1 ABCG1 ABCG2 ABHD12B ABHD8 ABI2 ABO ABRAXAS1 ACADM ACADSB ACAP1 ACCS ACE ACKR1 ACKR2 ACO2 ACTA2 ACYP2 ADAM12 ADAM29 ADAM30 ADAMTS1 ADAR ADCY3 ADCY8 ADCY9 ADGRF4 ADH1B ADH1C ADIPOQ ADIPOR1 ADRB2 ADRB3 ADSL ADSS1 AGER AGO2 AGT AGTR1 AHR AHRR AKAP10 AKAP13 AKAP9 AKR1C2 AKT1 AKT2 AKT3 ALCAM ALDH1A1 ALDH2 AMFR ANAPC2 ANKIB1 ANKK1 ANKLE1 ANKRD29 ANKRD49 ANO8 ANTXR1 ANXA13 AP1M1 AP4B1 APC APC2 APEX1 APOA1 APOB APP AQP5 AR ARAP3 ARFGEF3 ARHGAP24 ARHGAP27 ARHGAP5 ARHGEF28 ARHGEF5 ARL11 ARL17B ARPC1B ART3 ASH1L ASH2L ASTN2 ATAD5 ATE1 ATF1 ATF2 ATF6B ATG10 ATG5 ATG7 ATM ATP2A3 ATP6V0B ATP8B1 ATR ATXN1 ATXN2 ATXN7 AURKA AURKB AVEN AVPR2 AXIN2 B9D2 BAALC BABAM1 BAIAP2 BAIAP2L1 BARD1 BAX BBS2 BCAS4 BCKDHB BCL2 BCL2L11 BDNF BHLHE22 BHMT BID BIRC5 BIVM-ERCC5 BLM BMAL1 BMAL2 BMPR1A BMPR1B BOC BOP1 BRAF BRCA1 BRCA2 BRIP1 BRMS1 BTG4 BTN2A1 BTRC BUB1 C11orf65 C19orf25 C1QA C1QB C1QBP C1orf141 C1orf167 C21orf58 CA1 CABLES1 CACNA2D2 CALCB CAMK1 CAMK1G CAP1 CAPN5 CASP10 CASP8 CASP9 CASR CASZ1 CAT CATSPERT CAV1 CBFB CBX8 CCDC134 CCDC152 CCDC170 CCDC178 CCDC33 CCDC88C CCL22 CCL5 CCN1 CCN4 CCNB1 CCND1 CCND3 CCNE1 CCR2 CCR7 CD160 CD24 CD27 CD28 CD34 CD4 CD40 CD44 CD70 CDC14A CDC25A CDC25B CDC27 CDC42BPB CDC7 CDCA3 CDCA7L CDH1 CDK1 CDK15 CDK7 CDKAL1 CDKN1A CDKN1B CDKN2A CDKN2C CDYL2 CEBPD CENPF CEP295NL CEP95 CERT1 CFAP54 CFHR5 CFLAR CHD5 CHDH CHEK1 CHEK2 CHI3L1 CHLSN CHRAC1 CHST9 CIC CIDEB CLCN1 CLDN10 CLDN12 CLIP1 CLOCK CLSPN CMC1 CMSS1 CNGA2 CNTD1 CNTNAP1 CNTROB COASY COG3 COL11A1 COL11A2 COL14A1 COL18A1 COL19A1 COL1A1 COL7A1 COL8A1 COLEC10 COMT COPG1 COPS2 CPB2 CPNE5 CREB5 CRP CRX CRY1 CRY2 CRYAB CSHL1 CSTF1 CTCF CTCFL CTIF CTLA4 CTNNA2 CTNNB1 CUBN CUX1 CXCL10 CXCL12 CXCL5 CXCL8 CXCR4 CYB5R3 CYBA CYP11A1 CYP17A1 CYP19A1 CYP1A1 CYP1A2 CYP1B1 CYP24A1 CYP2B6 CYP2C19 CYP2D6 CYP2E1 CYP2W1 CYP3A4 CYP3A5 CYP3A7 CYP3A7-CYP3A51P CYP8B1 DAAM1 DAP3 DAPK1 DAW1 DCC DCDC1 DCLRE1B DCPH1 DCTN5 DCTN6 DDA1 DDX19B DDX5 DERA DESI1 DGCR8 DHFR DIO1 DIP2C DKK4 DLC1 DMBT1 DMD DMGDH DNAH11 DNAH9 DNAJC1 DNAJC16 DNAJC24 DNASE1L3 DNMT1 DNMT3B DNMT3L DPAGT1 DPCD DPYD DRD3 DROSHA DZIP1 EBF1 EBF2 EFR3B EGF EGFL7 EGFR EGR2 EHMT1 EI24 EIF3A ELL ELN EMID1 ENOSF1 EP300 EPAS1 EPCAM EPG5 EPHX1 EPO ERBB2 ERBB3 ERBB4 ERCC1 ERCC2 ERCC4 ERCC5 ERCC6 ESR1 ESR2 ESRRG ETS2 EVL EXO1 EXOC3L1 EXT2 EZH2 F10 F2 F5 F7 FAAH FABP4 FADS2 FAF1 FAM13A FAM185A FAM217B FAM228B FAM89B FAN1 FANCC FANCD2 FANCD2OS FANCI FANCM FARP1 FAS FASLG FASTKD3 FBXL13 FBXO10 FBXO11 FBXW7 FCER1A FCGR2A FEM1C FEN1 FEZ1 FGF1 FGF10 FGF2 FGFBP2 FGFR1 FGFR2 FGFR4 FH FILIP1L FIRRM FKBPL FKTN FLACC1 FLNB FLT3 FMN1 FMO3 FN1 FOLH1 FOXK2 FOXP1 FOXP3 FOXP4 FRMD4A FRMPD1 FRY FRZB FSCB FSCN1 FTO FYN G6PC1 GABRP GALNT12 GALNT16 GAREM1 GATA3 GATAD2A GC GCG GCLC GFRAL GGA1 GGA3 GGCT GGT1 GH1 GHR GHRL GHSR GIPR GLCE GLDN GLO1 GNAO1 GNAS GNB1L GNB3 GNGT1 GNRHR GPC1 GPC2 GPER1 GPNMB GPR161 GPR19 GPX1 GPX3 GPX4 GPX6 GRAMD1B GRHL1 GRID1 GRID2 GRIK1 GRIN2D GRM1 GSK3B GSTA1 GSTA2 GSTK1 GSTM1 GSTM2 GSTM4 GSTO1 GSTO2 GSTP1 GSTZ1 GTF2H4 GTPBP3 GUCY2F H2AX H2BC6 H3C11 H4C13 H4C6 HABP2 HARS1 HAVCR2 HBB HBD HCN1 HDAC7 HDC HDDC3 HDIP1 HFE HFM1 HGF HIF1A HIF1AN HIVEP3 HK3 HLA-A HLA-B HLA-E HLA-G HLCS HMGB1 HMGCR HMMR HNF1B HNF4G HOOK2 HORMAD2 HOXA3 HOXB13 HOXC6 HOXD3 HPGD HPGDS HRH4 HSD11B1 HSD17B1 HSF1 HSPA14 HSPA4 HSPB2 HSPD1 HSPG2 HTD2 HYCC2 ICAM1 ICAM4 ICAM5 ICOS IDH1 IFNG IFNGR2 IGF1 IGF1R IGF2 IGF2BP2 IGFBP3 IGHMBP2 IL10 IL12B IL13 IL15RA IL17A IL17F IL19 IL1A IL1B IL1R1 IL1RN IL21 IL23R IL27 IL2RA IL31RA IL4 IL4R IL6 IL7R INCENP ING1 INS-IGF2 INSL6 INSR INTS10 IRF8 IRS1 IRS2 IST1 ITGA9 ITGAM ITGB3 ITIH4 ITPR1 JAK2 JMJD1C JRK KANSL1 KCNA5 KCNH1 KCNIP4 KCNJ15 KCNN4 KCTD1 KDM4C KDR KEAP1 KIAA1217 KIDINS220 KISS1 KITLG KLC1 KLC3 KLHDC7A KLLN KLRG1 KMT5A KMT5B KRABD1 KRAS KREMEN1 KRIT1 KRT8 KRTAP10-4 KRTAP10-8 KRTAP21-1 KSR1 L3MBTL2 L3MBTL3 LAMA2 LAMTOR3 LCN2 LDLRAD1 LEKR1 LEP LEPR LGALS2 LGALS3 LGR6 LIG3 LIG4 LIN28A LIN7A LINGO2 LMF2 LMNTD2 LMTK3 LMX1B LOC102724197 LONRF3 LOX LPAR6 LPL LRMDA LRRC37A2 LRRC41 LRRD1 LRRK2 LSP1 LTA LUM LZTS2 MACC1 MAD2L2 MAGI3 MAMDC4 MANEA MAP3K1 MAP4 MAPT MARK4 MAST1 MAST2 MATCAP1 MBL2 MBTPS2 MCC MCM3AP MCM8 MCPH1 MDM2 MDM4 MECOM MEST MET MGMT MIER3 MIF MIIP MIMS1 MIMS2 MLH1 MLH3 MLLT10 MLX MMP2 MMP21 MMP24-AS1-EDEM2 MMP8 MMP9 MN1 MOK MORC2 MORF4L1 MPLKIP MPP4 MRE11 MRPL18 MRPL23 MRPL34 MRPL43 MRPS18C MRTFA MSH2 MSH3 MSH4 MSH6 MT-CYB MT-ND5 MT-ND6 MT2A MTHFD1 MTHFR MTMR11 MTMR8 MTNR1A MTNR1B MTOR MTR MTRR MTX1 MUC1 MUC16 MUC4 MUL1 MUS81 MUSK MUTYH MYBL2 MYC MYCL MYH1 MYH7B MYL3 MYLK4 MYO9B MYOD1 NAA16 NAB2 NANOG NAT1 NAT2 NBN NBPF10 NCAPH2 NCOA1 NCOA3 NDUFAB1 NDUFB3 NEK10 NELFA NF2 NFE2L2 NFIX NFKB1 NFKBIA NHERF1 NID2 NIN NIPSNAP1 NLE1 NLRC4 NLRP1 NLRP2 NLRP8 NME1 NME1-NME2 NOP9 NOS1 NOS2 NOS3 NOTCH1 NOTCH2 NOTCH3 NOTCH4 NPAS2 NPAS3 NPAT NPBWR1 NQO1 NQO2 NR1H2 NR1I2 NR2F6 NR3C1 NRAP NRCAM NREP NRIP1 NRM NRXN3 NSRP1 NTHL1 NUMA1 NUP214 OBSCN OCA2 ODC1 OGG1 OLA1 OPRM1 OR12D3 OR1F1 OR5V1 ORAI1 OSBPL11 OSGEP OSGIN2 OTOF OTUD7B P3H2 P3R3URF-PIK3R3 PACC1 PADI3 PADI6 PAH PALB2 PANX2 PARP1 PARP2 PARP3 PARP8 PARVB PAX9 PBOV1 PBX2 PCNA PCNT PCNX3 PDCD1 PDCD6IP PDE10A PDE4B PDE4D PDGFRA PDGFRB PDLIM5 PDS5B PDZD4 PEG10 PELP1 PEMT PER1 PER3 PEX14 PGAP3 PGR PHB1 PHGDH PHKB PHLDA3 PHLDB1 PHLDB3 PIDD1 PIF1 PIK3CA PIK3CB PIK3CG PIK3R1 PIK3R3 PIK3R4 PIN1 PIP4K2A PITPNB PKD2 PKDREJ PKLR PKNOX2 PLA2G4A PLA2G6 PLVAP PML PMS1 PMS2 POGLUT3 POLB POLD1 POLG POLH POLK POLL POLQ POLR1G POLR2E POLR2J POM121L2 PON1 POR POU5F1 POU5F1B PPA2 PPARA PPARG PPARGC1A PPARGC1B PPCDC PPHLN1 PPP2R1B PPP2R2B PPP3CA PRC1 PRDM6 PRKAA1 PRKACB PRKAG2 PRKCA PRKDC PRKG1 PRKN PRL PRLR PROCR PRODH PROM1 PRP4K PRR5L PRRC2A PRRT1 PSCA PSEN2 PTCH1 PTEN PTGIS PTGS2 PTPN1 PTPN11 PTPN13 PTPN14 PTPN9 PTPRD PTPRN2 PUS1 PXDC1 PXK PYGL PZP RAB31 RAD21 RAD23B RAD50 RAD51 RAD51B RAD51C RAD51D RAD52 RAD54L RALY RANBP9 RAP1GAP RAP1GAP2 RAPH1 RARS1 RASA2 RASGRF1 RASGRF2 RASL10B RASSF1 RASSF7 RB1 RB1CC1 RBBP8 RBFOX1 RBFOX2 RCBTB1 RCL1 RECQL RECQL5 REN REP15 RERE RET RETN REV3L RFC1 RFX2 RGSL1 RHBDF2 RHNO1 RIN1 RIN2 RIN3 RINT1 RIPOR2 RMDN2 RNASEL RNF115 RNF146 RNF149 RNPS1 ROBO1 ROCK2 ROPN1L ROR1 RORA RORB ROS1 RPA1 RPAP1 RPP14 RPS6KA1 RPS6KA3 RPS6KA4 RPS6KC1 RPTOR RRP1B RRP9 RTKN2 RTRAF RUNX1 RUNX3 RYR3 SART1 SCAMP2 SCAND3 SCFD2 SCNN1A SDC1 SDC4 SDHB SELE SELENOP SELENOS SEMA3A SEMA4G SEMA5B SENP1 SENP2 SENP7 SEPTIN4 SERPINE1 SETBP1 SETD9 SF3B1 SFMBT2 SGCE SGSM3 SH2B3 SHBG SHC1 SHMT1 SHMT2 SHROOM2 SHROOM4 SIAH2 SIK3 SIPA1 SIRT1 SIX4 SLAMF1 SLC12A9 SLC14A2 SLC17A3 SLC19A1 SLC22A4 SLC25A21 SLC25A4 SLC25A51 SLC30A6 SLC30A8 SLC38A1 SLC4A7 SLC60A2 SLC6A3 SLC6A4 SLC9A2 SLCO1B1 SLCO1B3 SLCO1B3-SLCO1B7 SLCO2B1 SLCO6A1 SLIT3 SLX4 SMAD3 SMC2 SMCR8 SMIM38 SMIM5 SOD1 SOD2 SOD3 SOX2 SP110 SP140 SPAG17 SPAG6 SPARC SPATA21 SPC25 SPINT2 SPOCD1 SPP1 SPTLC1 SRA1 SRD5A1 SRD5A2 SRD5A3 SREBF1 SREBF2 SRGAP2C SRXN1 SSBP4 SSNA1 ST14 ST6GALNAC3 STAG3 STARD8 STAT3 STAT5B STEAP1B STOML1 STXBP4 SUB1 SUGCT SULT1A1 SV2C SYN3 SYNE1 SYNPR TAB2 TACC2 TAF15 TAGLN TANGO2 TASOR2 TBX3 TBXAS1 TCF19 TCF21 TCF4 TCF7L2 TCP1 TECTA TEFM TENM1 TENT5A TERF2 TERT TESK1 TESK2 TET2 TEX14 TGFB1 TGFBR1 TGFBR2 THEMIS2 THOC5 TIMELESS TIMP2 TIMP3 TIPARP TLK2 TLR1 TLR2 TLR3 TLR4 TLR5 TLR6 TLR9 TMED7 TMED7-TICAM2 TMEM165 TMEM167A TMEM225B TMEM258 TMEM50B TMOD4 TMPRSS3 TMPRSS6 TMPRSS7 TMTC1 TMTC4 TNF TNFRSF10A TNFRSF10D TNFRSF11A TNFRSF11B TNFRSF1A TNFRSF1B TNFSF10 TNFSF11 TNFSF4 TNIP3 TNKS TNKS2 TNNT3 TNRC6B TNS1 TOP1MT TOP3A TOPBP1 TOR1AIP1 TOX3 TP53 TP53BP1 TP53I3 TP63 TP73 TPD52 TPK1 TPO TPTE TPTEP2-CSNK1E TRAK2 TRAPPC8 TRDMT1 TREH TRH TRIM21 TRIM29 TRIM31 TRIM46 TRPM7 TRPS1 TSC1 TSC2 TSG101 TSLP TSPAN16 TSPEAR TTBK1 TTC28 TTN TUBA1C TULP3 TUT4 TXN TXN2 TXNRD1 TXNRD2 TYK2 TYMS TYRP1 UBE2I UBR4 UGT1A1 UGT1A10 UGT1A3 UGT1A4 UGT1A5 UGT1A6 UGT1A7 UGT1A8 UGT1A9 UGT2B15 UGT2B17 UGT2B4 UGT2B7 UHRF2 UIMC1 ULK3 UNC45A USHBP1 USP28 UTP20 UTS2 UTS2R VARS2 VAV3 VDR VEGFA VGLL3 VPS72 VTCN1 VTI1A WARS1 WBP1L WBP2NL WDR25 WDR43 WDR75 WFDC1 WNT11 WNT3 WRAP53 WRN XBP1 XDH XIAP XIRP1 XPA XPC XPNPEP3 XRCC1 XRCC2 XRCC3 XRCC4 XRCC5 XRCC6 XRN1 YAP1 YDJC YJEFN3 YPEL2 YY2 ZBED6 ZBTB37 ZBTB38 ZC3H11A ZC3H7B ZFHX3 ZFP36 ZFPM2 ZFYVE26 ZKSCAN3 ZMIZ1 ZNF184 ZNF217 ZNF318 ZNF331 ZNF350 ZNF365 ZNF37A ZNF394 ZNF423 ZNF432 ZNF45 ZNF526 ZNF532 ZNF569 ZNF613 ZNF668 ZNF789 ZNRD2 ZNRF3 ZSCAN25

Column: 12967_2024_5268_MOESM2_ESM.xlsx-S2_GWAS_genes_from_DisGeNet-Unnamed_1
Genes (1021): ABCA1 ABCB1 ABCC1 ABCC2 ABCC3 ABCC4 ABCG2 ABO ACAA1 ACACA ACAP1 ACD ACE ACIN1 ACLY ACOXL ACSL1 ACSL4 ACTA2 ACTL9 ACTR1B ACTRT3 ACVR1 ADAM19 ADAM29 ADAMTS1 ADAMTS15 ADAMTS18 ADAMTSL3 ADARB2 ADD1 ADH1B ADH1C ADH7 ADIPOQ ADIPOR1 ADIPOR2 ADORA1 ADORA3 ADRB3 AGER AGT AIMP2 AIP AKAP10 AKAP12 AKAP3 AKAP6 AKAP9 AKT1 AKT2 AKT3 ALDH1L1 ALDH2 ALOX12 AMDHD2 AMTN ANGPT1 ANGPT2 ANKLE1 ANTXR2 ANXA11 APBA2 APC APEX1 APOE ARHGAP9 ARHGEF10L ARHGEF28 ARID1A ARL11 ASIC2 ASTL ASTN2 ATF1 ATG16L1 ATM ATOH8 ATP5MK ATR ATXN2 ATXN7L3B AURKA AVEN AXIN1 AXIN2 B2M B9D2 BAALC BABAM1 BAX BBS9 BCAS2 BCL10 BCL2 BCL2L12 BCL2L14 BHLHE22 BICC1 BIRC5 BIVM-ERCC5 BLM BLTP1 BMP4 BMP5 BMP6 BMPR1A BOC BRAF BRCA1 BRCA2 BRF1 BRINP3 BRIP1 BTBD9 BTG4 BUB1 BUB1B BUB1B-PAK6 C1orf167 C1orf21 C4orf50 CA2 CABLES2 CABP5 CACNB1 CACNB2 CAD CAMK1 CAPN10 CARMIL2 CASP10 CASP8 CASP9 CASR CBFA2T3 CBLN2 CBS CCDC152 CCL2 CCN2 CCND1 CCND2 CD109 CD14 CD209 CD28 CD300E CD38 CD44 CD47 CD86 CD93 CDH1 CDH17 CDH3 CDK5RAP3 CDKAL1 CDKN1A CDKN2A CDV3 CENPH CFAP44 CFAP77 CHD1 CHEK1 CHEK2 CHFR CHI3L1 CHIT1 CHLSN CHRDL2 CHRNA5 CHST8 CINP CLCN6 CLDN1 CLDN7 CLEC3A CLOCK CLSTN2 CNKSR2 CNPY2 COL11A2 COL3A1 COL4A2 COMT CORO1B CORO2B CPE CPO CREBBP CRP CRTC3 CRYAB CSHL1 CSMD3 CSNK1A1L CSRNP3 CTDSPL CTH CTLA4 CTNNB1 CTXND2 CUBN CUX1 CX3CR1 CXCL12 CXCR4 CYB5D2 CYP17A1 CYP19A1 CYP1A1 CYP1A2 CYP1B1 CYP21A2 CYP24A1 CYP27B1 CYP2C9 CYP2E1 CYP2R1 CYP2W1 CYP3A5 CYP3A7 CYP3A7-CYP3A51P CYREN DACT1 DAPK1 DCBLD1 DCC DCHS1 DEFA4 DENND5B DESI1 DHFR DHRS2 DICER1 DIP2B DIP2C DKK3 DKK4 DLC1 DLD DLG3 DMRTA1 DNALI1 DNMT1 DNMT3B DOCK3 DOK3 DPEP1 DPYD DPYSL2 DRC8 DRG1 DROSHA DSCAML1 DUSP10 DUSP2 DUSP21 DVL2 ECT2L EDN1 EDRF1 EFNA1 EFS EGF EGFR EGLN2 EIF4ENIF1 EIF4G1 ELOA2 ELOVL5 ELP5 EML2 ENOSF1 ENPP1 EP300 EPCAM EPDR1 EPHA3 EPHA5 EPHA7 EPHB1 EPHB2 EPHX1 EPM2AIP1 EPX ERAP1 ERBB2 ERBB3 ERBB4 ERCC1 ERCC2 ERCC4 ERCC5 ERCC6 ERI2 ERICH1 ESR1 ESR2 ETFDH ETV6 EVL EXO1 EXOC4 EYA4 EZH2 F11R F13A1 F2 FABP2 FADD FADS1 FADS2 FAM110B FAM186A FAM193A FAM20A FANCC FANCE FANCG FAS FASTKD3 FBXO11 FBXW7 FCGR2C FEN1 FERD3L FERMT1 FGFBP2 FGFR2 FGFR3 FGFR4 FH FHIT FIRRM FKBP5 FLCN FLT1 FLT3 FMN1 FN1 FOLH1 FOS FOXH1 FOXP3 FRMPD2 FRY FRZB FSBP FSTL5 FTO FURIN FUT2 GABBR1 GALK1 GALNT12 GARRE1 GATA2 GATA3 GC GCKR GDAP1L1 GFI1B GH1 GHR GHRL GJD4 GLI1 GLI3 GNAS GNG12 GOT2 GPATCH1 GPC1 GPCPD1 GPR143 GPX1 GPX4 GREM1 GRIK3 GRM1 GRN GSE1 GSK3B GSTA1 GSTM1 GSTM2 GSTO2 GSTP1 GTF2B GZMB H1-4 H2BC5 HAPLN3 HDC HERC2 HFE HHIP HIF1A HIVEP3 HK3 HLA-A HLA-B HLA-F HMGCR HMOX1 HNF1B HOXA13 HOXB13 HOXC6 HPGD HPGDS HPS3 HRAS HRH1 HSCB HSD11B1 HSPA12A HSPA1B HSPA5 HSPB1 HSPB2 HTR3C HTR5A HUWE1 ICAM1 ICAM4 ICOS IDH1 IDH2 IGF1 IGF1R IGF2 IGF2R IGFBP3 IGSF21 IKBKB IL10 IL12A IL12B IL13 IL16 IL17A IL17F IL19 IL1A IL1B IL1RN IL2 IL22 IL23R IL33 IL4 IL4R IL6 INS-IGF2 INSR IQCM IQUB IRAK2 IRF3 IRS1 IRS2 ISCU ISLR ISX ITGAL ITGB1 ITGB3 ITGB4 ITLN1 JAKMIP1 JAKMIP2 JAZF1 JRK JUN JUND KALRN KATNAL2 KBTBD11 KCNA10 KCNB2 KCND3 KCNH1 KCNH3 KCNIP4 KCNQ5 KDF1 KEAP1 KIAA1217 KIF2C KIF9 KIT KL KLC1 KLC3 KLF5 KLHL18 KLLN KLRG1 KMT2C KMT5A KRAS KRT15 KRT73 KRT8 L1TD1 LAMA5 LAMB3 LAMC1 LAS1L LBP LDB1 LEF1 LEP LEPR LGALS4 LGR5 LIFR LIG1 LIG3 LIMA1 LIN28A LIN28B LIN7A LMNB2 LONRF2 LOX LPAR1 LPCAT1 LRIG1 LRP1 LRP6 LRRC56 LRRFIP2 LSAMP LTA LTBP4 LZTS2 MACC1 MACF1 MACROD2 MAD1L1 MAK16 MAMSTR MAP1B MAP2 MAP2K1 MAP2K3 MAP2K4 MAP2K5 MAP3K9 MAPK1 MAPKAPK2 MBL2 MCC MCF2L2 MCM3AP MCPH1 MCRS1 MDM2 MED12 MET METTL1 MGAM MGAT4A MGMT MGST1 MIXL1 MKNK1 MKRN3 MKS1 MLH1 MLH3 MMP12 MMP2 MMP8 MMP9 MMRN2 MOK MPO MPRIP MRC1 MRE11 MROH2A MRPL23 MRPL43 MSH2 MSH3 MSH6 MT-ATP6 MT-ATP8 MT-CO1 MT-CO2 MT-CO3 MT-CYB MT-ND3 MT-ND4 MT-ND4L MT-ND5 MT-ND6 MTHFD1 MTHFR MTOR MTR MTRR MTX1 MUC1 MUTYH MYD88 MYH7B MYLK3 MYNN MYO16 MYO3A MYRF MYT1 MZF1 NADSYN1 NAT2 NBN NCAPD2 NCAPH2 NCDN NDUFA1 NDUFAF7 NEK10 NFATC1 NFE2L2 NFKB1 NFKBIA NFKBIE NLGN4X NLRP3 NOC3L NOD2 NODAL NOS1 NOS2 NOS3 NOTCH4 NPAP1 NPAS2 NPAT NPBWR2 NQO1 NR1I2 NRAS NSMCE2 NSRP1 NTHL1 NTRK1 NTRK2 NUDT1 NUP210 NXN OBSCN ODC1 OGG1 OLFM2 OR1J2 OSGEP OSGIN2 OTOP2 PACRG PAK6 PAN2 PANK4 PARP1 PATL2 PBX4 PCDH11X PCNX1 PCSK2 PDCD1 PDGFRB PDGFRL PDILT PEG3 PER1 PEX5L PIGU PIK3AP1 PIK3CA PIK3CB PIK3R1 PIK3R5 PJVK PKHD1 PKNOX1 PLA2G2A PLA2G4A PLA2G4C PLA2G6 PLAAT3 PLCE1 PLCH1 PLD2 PLEKHG6 PMS2 PNKD POLD1 POLD3 POLE POLR1C POLR1G POLR2A PON1 POU2AF2 POU2AF3 POU5F1B PPARD PPARG PPARGC1A PPARGC1B PPM1F PPP1R15A PPP1R21 PPP2R1A PPP2R1B PPRC1 PRDM2 PREX1 PREX2 PRG2 PRKAG2 PRKAR1A PRKCE PRKD1 PRKD3 PRKG1 PRKN PRKRA PRNP PROM1 PROS1 PRSS1 PSCA PSMB9 PSMD9 PTEN PTGS1 PTGS2 PTH PTPN11 PTPN12 PTPN13 PTPRCAP PTPRD PTPRJ PTPRN2 PTPRS PTPRT PTPRU PUS10 PZP QKI RAB5C RAD18 RAD51B RAD51D RAD52 RAD54B RAD54L RAF1 RALY RAN RASA1 RASAL2 RASGRF2 RASSF2 RBFOX3 RELCH REST RETN RETREG3 REV3L RHOA RHPN2 RIN1 RING1 RINL RIPOR3 RIT2 RMI1 RNASEL RNF113A RNF4 RNF43 RNGTT RNPEPL1 ROCK1 ROCK2 RORA RPAP1 RPS20 RPS6KB1 RPSA RTEL1 RTKN2 RUNX1T1 RUNX3 RYR3 SART3 SBF2 SCAF8 SCD SCFD2 SCN1A SCN3B SCNN1B SCNN1G SCO2 SDCBP2 SDF4 SDHC SELE SELENOP SELENOS SEMA4A SEMA4G SERPINE1 SETBP1 SF3A1 SF3A3 SFRP4 SGCD SH2B3 SH3TC1 SHANK1 SHMT1 SHROOM2 SIPA1L3 SIRT1 SIRT2 SKIC2 SLC11A2 SLC16A1 SLC16A7 SLC1A7 SLC22A16 SLC22A3 SLC22A4 SLC22A9 SLC25A20 SLC25A26 SLC29A1 SLC35B2 SLC44A4 SLC50A1 SLC60A2 SLC6A18 SLC6A4 SLCO1B1 SLCO1B3 SLCO1B3-SLCO1B7 SLCO2A1 SLCO6A1 SMAD3 SMAD4 SMAD6 SMAD7 SMAD9 SMTN SND1 SOD1 SORL1 SPACA6 SPACA7 SPIN3 SPNS3 SPP1 SPSB2 SRC STARD13 STARD5 STAT3 STEAP1B STK11 STK32C STS SULT1A1 SYMPK SYNE1 SYNJ2 TACR1 TANC1 TAP1 TAPBP TAS2R38 TBX22 TBX3 TCERG1L TCF3 TCF7L2 TCHP TCN2 TCOF1 TDG TDP2 TENM3 TERT TET2 TFEB TGFB1 TGFBR1 TGFBR2 THADA TIAM1 TINCR TLR1 TLR2 TLR3 TLR4 TLR6 TLR7 TLR9 TMBIM1 TMCO6 TMEM132C TMEM140 TMEM165 TMEM167A TMEM238L TMEM258 TMEM91 TMIGD3 TMTC1 TNF TNFAIP3 TNFRSF10A TNFRSF9 TNIP1 TNS1 TNS3 TNS4 TOP1 TOPBP1 TOX2 TP53 TPST1 TRABD2B TRPC6 TRPM1 TSC2 TSKS TSPEAR TTC22 TTI2 TTLL10 TUBA1C TUBB2A TXNIP TYMS TYW1 UBD UCP2 UGT1A1 UGT1A10 UGT1A3 UGT1A4 UGT1A5 UGT1A6 UGT1A7 UGT1A8 UGT1A9 UGT2B7 UGT3A2 UHRF2 UQCRB USHBP1 UTP23 VCP VDR VEGFA VRTN VSTM4 VTI1A WASHC5 WBP1L WDR48 WDR49 WRN WWOX XPA XPC XPO1 XPO5 XRCC1 XRCC2 XRCC3 XRCC4 XRCC5 XRCC6 YDJC YY1 ZBTB20 ZBTB22 ZBTB37 ZDHHC2 ZG16B ZIM2 ZMIZ1 ZMYM4 ZNF155 ZNF18 ZNF217 ZNF239 ZNF385D ZNF43 ZNF442 ZNF727 ZNF827 ZNF839 ZNHIT1 ZSCAN16 ZSCAN25 ZSCAN5A ZZEF1

Column: 12967_2024_5268_MOESM2_ESM.xlsx-S2_GWAS_genes_from_DisGeNet-Unnamed_2
Genes (515): ABCB1 ABCB4 ABCC2 ACLY ACTA2 ACYP2 ADAM10 ADAMTS14 ADAMTS4 ADAMTS5 ADH1B ADIPOQ AFP AGER AKAP19 AKT1 AKT2 AKT3 ALAS2 ALB ALDH1L1 ALDH2 ALK ANGPTL4 ANXA10 AP3S1 AP4M1 APC APEH APEX1 APOBEC3A APOBEC3B APOBEC3G APOC3 AR ARHGEF10L ARID1B ASNS ATF6 ATG10 ATG12 ATG16L1 ATG5 ATP6V0A4 ATXN7 AURKA AXIN1 B9D2 BDNF BGLAP BIRC5 BIVM-ERCC5 BRAF BTG4 BTRC BYSL C1orf141 C2 C5orf22 C6 C7 CA9 CAMK1 CARD8 CASP3 CASP8 CASP9 CASR CAT CAV1 CBX2 CBX4 CBX7 CCDC33 CCL4 CCN4 CCND1 CCND2 CCR2 CCR5 CD244 CD274 CD28 CD44 CD80 CDC6 CDCA3 CDH2 CDK14 CDKN1A CDKN1B CDKN2A CDKN3 CDSN CERS3 CFAP57 CFTR CHD5 CHEK1 CHEK2 CHI3L1 CHKA CLCN6 CLPTM1L CMTM5 CMTM6 CMTR2 CNOT9 COL18A1 COL1A2 COL3A1 COL6A3 CR1 CREBBP CRHR2 CRP CRY1 CTLA4 CTNNB1 CTSB CX3CR1 CXCL1 CXCL12 CXCL14 CXCL8 CXCR4 CXorf65 CYP17A1 CYP1A1 CYP1B1 CYP21A2 CYP2B6 CYP2E1 CYP2R1 DDR2 DEPDC5 DESI1 DICER1 DIO1 DKK2 DLC1 DLK1 DNAJC16 DNM2 DNMT3B DOK2 DPYD DROSHA E2F2 EBNA1BP2 EFCAB11 EGF EGFR EGLN2 EP300 EPAS1 EPB41 EPCAM EPHB1 EPHX1 EPM2AIP1 ERBB2 ERBB3 ERBB4 ERCC1 ERCC2 ERCC5 ESCO2 ESR1 EXO1 EZH2 FABP1 FAM89B FANCC FAS FASTKD3 FGF2 FGFR1 FGFR3 FGFR4 FOXA1 FOXO1 FOXO4 FOXP3 FUT2 G6PC1 GALNT14 GART GC GLS GNA11 GNAS GNB3 GOLGB1 GPC1 GPC3 GPI GPR19 GPT GPX1 GRIK1 GRIN2A GSTA1 GSTO2 GSTP1 HADH HAVCR2 HDAC3 HFE HIF1A HJURP HLA-A HLA-B HLA-C HLA-DPA1 HLA-DPB1 HLA-DQA1 HLA-DQA2 HLA-DQB1 HLA-DQB2 HLA-DRB1 HLA-E HLA-F HLA-G HMGB1 HNF1A HNF4A HOXA13 HOXC11 HOXC6 HPSE HRAS HSD17B1 HSD17B13 HSD17B2 HSPA5 HTATIP2 ICAM1 ICAM4 ICOS IDH1 IDH2 IFITM3 IFNA1 IFNA13 IFNAR1 IFNG IFNL4 IFRD1 IGF1R IGF2R IHH IL10 IL10RB IL12A IL12B IL13 IL15 IL16 IL17A IL17F IL18 IL18R1 IL19 IL1A IL1B IL21 IL21R IL23R IL25 IL33 IL33R IL4 IL6 IL6R INSL6 IRAK4 ISY1-RAB43 ITCH ITGA1 ITGAV ITK JAK1 JAK2 JAZF1 KAT2B KAT6A KDR KIF1B KIT KLC1 KLC3 KMT2B KMT5A KRAS KRT6A KRT8 LEP LEPR LMCD1 LRRC56 LSM3 LTBR MACC1 MAF MAGI1 MAP2K1 MARCHF8 MASP2 MBD2 MBL2 MBOAT7 MCM4 MCM7 MDM2 MDM4 MECOM MED7 MEGF6 MET MICA MIMS2 MLEC MLH1 MMP11 MMP21 MMP8 MPHOSPH6 MPO MRPL23 MRPL43 MRTFA MSH2 MST1 MT1B MTHFR MTNR1A MTR MTRR MTUS1 MUC1 MUTYH MYH7B NADSYN1 NAMPT NBN NCAN NDUFS2 NEIL2 NFE2L2 NFKB1 NFKBIA NOS3 NOTCH4 NPAS2 NQO1 NRAS NSRP1 NUP214 OAS1 OGG1 OSGIN2 OSMR PBK PBX2 PCDH9 PDCD1 PDCD6IP PDE3B PDLIM5 PEBP4 PER3 PHGDH PIK3CA PIK3CB PIN1 PIWIL1 PLCE1 PLK4 PMF1-BGLAP PNPLA3 POLR1C POLR1G POLR1H POLR2E PON1 POR POU5F1B PPARA PPARG PPARGC1B PPP1R13L PRDM1 PRH1 PRH2 PRIMPOL PRKAB1 PRKDC PRR4 PSORS1C1 PTEN PTGS2 PTPN11 PTS PTX3 RAB43 RAD51D RAD52 RAN RASSF1 RAVER2 RBL2 RECK RET RNF43 RTCB RXRA RYBP S100A14 S100A16 SAMM50 SCD5 SDHC SDHD SEMA4G SERPINA1 SERPINA6 SERPINB11 SERPINB3 SF3B1 SF3B2 SGSM3 SHBG SHMT1 SLC10A1 SLC19A1 SLC1A5 SLCO5A1 SLIT3 SMAD3 SMARCA4 SMO SOCS3 SOD2 SPARC SPP1 SRD5A2 STAT1 STAT3 STAT4 STEAP1B SVIL SYN2 SYN3 TAB2 TADA2A TARDBP TCF7 TCF7L2 TCIRG1 TCN2 TEAD3 TEP1 TERT TFCP2 TGFB1 TIMMDC1 TIMP3 TIMP4 TLL1 TLR2 TLR3 TLR4 TLR5 TM6SF2 TMC4 TNF TNFAIP3 TNFRSF10A TNFRSF1B TNIP1 TP53 TRIM31 TSPYL6 TTC6 TTN TTR TXNDC5 TYMS UBE2L3 UGT1A10 UGT1A7 UGT1A8 UGT1A9 UGT2B28 UNG USF1 VCX VDR VEGFA VEGFC VEPH1 WNT2 WWOX XPC XPO5 XRCC1 XRCC3 XRCC4 XRCC5 XRCC6 YAP1 ZBTB12 ZBTB37 ZNRD2

Column: 12967_2024_5268_MOESM2_ESM.xlsx-S2_GWAS_genes_from_DisGeNet-Unnamed_3
Genes (902): A1CF ABCB1 ABCC1 ABCC11 ABCC2 ABCC4 ABCF1 ABCG2 ACE2 ACLY ACTA2 ACTR2 ACVR1B ACYP2 ADAD2 ADAMTS7 ADAMTSL1 ADAR ADGRV1 ADIPOQ ADRA1A ADRB2 AGBL1 AGER AGO1 AGT AHCY AHR AHRR AK5 AKAP19 AKR1C3 AKT1 AKT2 ALDH2 ALK ANGPT1 ANGPT2 ANKRD49 ANKRD7 ANTXR1 AP3S1 APC APEX1 APOBEC1 APOBEC3A APOBEC3B APOBEC3H APOM ARAF ARHGAP24 ARHGEF11 ARHGEF2 AS3MT ASIP ASXL1 ATF6B ATG10 ATG12 ATG16L1 ATG16L2 ATG3 ATG4A ATG5 ATG7 ATM ATP6V0D2 ATP7B ATR ATXN2 AURKA AXIN2 AXL B2M B9D1 B9D2 BABAM1 BAG6 BAX BAZ1A BBS7 BCL2 BCL2L14 BCL3 BCO1 BHLHE41 BICRA BIRC5 BIVM-ERCC5 BLK BMAL1 BMP2K BMP6 BMX BPIFB1 BPTF BRAF BRCA1 BRCA2 BTBD9 BTN2A1 BTN3A1 BTN3A3 BTNL2 C11orf65 C1D C1orf141 C1orf167 C2 C6orf15 CABLES1 CAMK1 CAMK2D CAMK4 CAMKK1 CANX CARD8 CARMIL1 CASP3 CASP5 CASP7 CASP8 CASP9 CAV1 CBL CBLB CBR1 CBS CCDC127 CCDC8 CCL2 CCL8 CCN4 CCNA2 CCNB1 CCND1 CCT6A CD274 CD34 CD40 CD44 CD55 CDA CDH13 CDK12 CDK4 CDK6 CDKN1A CDKN1B CDKN2A CDKN2B CDKN2C CDKN3 CENPP CEP170 CEP43 CERT1 CFB CFH CFI CFTR CHD4 CHEK2 CHFR CHL1 CHRNA1 CHRNA3 CHRNA4 CHRNA5 CHRNA9 CHRNB4 CILK1 CIRSR CIT CLDN14 CLOCK CLPTM1L CMKLR1 CNIH3 CNOT6 COL11A2 COL6A3 COMT CR1 CREBBP CRK CROT CRTAC1 CRTAM CSF1R CSK CSNK2A3 CTDSPL CTLA4 CTNNB1 CXCL12 CXCL8 CXCR2 CYBA CYP19A1 CYP1A1 CYP1A2 CYP1B1 CYP20A1 CYP21A2 CYP24A1 CYP27B1 CYP2A13 CYP2A6 CYP2B6 CYP2C19 CYP2D6 CYP2E1 CYP2R1 CYP3A5 CYP3A7 CYP3A7-CYP3A51P CYP4F3 DAB1 DAB2IP DAGLA DAP DBH DCAF4 DCBLD1 DCLK1 DCLK3 DCTN4 DCUN1D4 DDB2 DDC DDR1 DDR2 DESI1 DHFR DKK2 DKK3 DKK4 DLGAP1 DMD DNAH1 DNAH11 DNAI7 DNAJB4 DNAJC16 DNMT3A DRD2 DTX1 DUSP6 DXO E2F1 EDAR EFCAB11 EGF EGFL7 EGFR EGLN1 EGLN2 EIF2AK1 EIF3A EIF4E2 ELF2 ELP1 EML4 EML6 ENOSF1 ENPEP EP300 EPAS1 EPCAM EPHA2 EPHA3 EPHA5 EPHB1 EPHB2 EPHX1 EPHX2 EPM2AIP1 ERAP1 ERBB2 ERCC1 ERCC2 ERCC4 ERCC5 ERCC6 ERICH6B ERLIN1 ERN1 ESM1 ESR1 ESR2 ETAA1 EXO1 EZH2 FADS1 FADS2 FAM13A FAM227B FANCG FAS FASLG FASN FASTK FASTKD3 FBXW7 FCGBP FDFT1 FEN1 FEZF2 FGF7 FGFBP2 FGFR2 FGFR3 FGFR4 FKBPL FLOT1 FLT1 FOXF2 FOXP3 FRMD4A FRY FSD1L FZD4 GAB1 GABBR1 GADD45B GADD45G GALK2 GALNT18 GC GEMIN4 GHR GIPC2 GLI1 GNAS GPC1 GPC5 GPR19 GPRC5A GPX1 GPX6 GSTA2 GSTA4 GSTM1 GSTM2 GSTM3 GSTM5 GSTP1 GSTT2 GSTT2B GTF2H4 H2AC6 H4C8 HAMP HAPLN1 HDAC2 HDAC9 HDX HEYL HHIP HIBCH HIF1A HLA-A HLA-B HLA-DMB HLA-DOB HLA-DQA1 HLA-DQA2 HLA-DRB1 HMG20B HMGB1 HNF1A HNF1B HORMAD2 HOXC6 HP HRAS HRH4 HSCB HSD17B8 HSPA5 HSPB1 HYKK ICAM1 ICAM4 ICOS IDH1 IDH2 IGF1 IGF1R IGF2BP2 IGFBP3 IL10 IL12A IL12B IL13 IL15 IL16 IL17A IL17F IL18 IL19 IL1A IL1B IL1R2 IL22 IL23R IL2RA IL2RB IL31 IL32 IL33 IL36R IL4 IL5RA IL6 IL6ST IL7R INSL6 IPPK IRAG2 IRAK2 IREB2 IRF1 IRF4 ITGA11 ITGB2 JAK2 KARS1 KATNA1 KCNH1 KDM4A KDR KIDINS220 KIT KLC1 KLC3 KLF6 KLLN KMT5A KRAS KRT5 KRT8 KRT81 KRT86 LATS1 LCORL LDB2 LEPR LHX6 LIG1 LIG3 LIG4 LIN28A LIN28B LINGO2 LMCD1 LMTK2 LOX LPCAT1 LPP LRFN2 LRP6 LRRC43 LRRC56 LRRC71 LRRC8D LSP1 LTA LYLDT1 MAF MAGI1 MAGI2 MAGI3 MALRD1 MAP2K1 MAP2K7 MAP3K20 MAPK1 MAPK10 MAPK7 MBD1 MBD4 MCPH1 MDC1 MDM2 MED12 MEI4 MELTF MET METTL1 MFSD2A MGMT MIGA1 MKLN1 MLH1 MMAB MMP1 MMP11 MMP12 MMP13 MMP2 MMP3 MMP8 MMP9 MOK MORF4L1 MORN5 MPG MPO MPZL2 MPZL3 MRE11 MRPL23 MRPL43 MSH2 MSH3 MSH5 MSI1 MSR1 MTAP MTHFD1 MTHFR MTMR3 MTR MTRR MTX1 MUC1 MUC22 MUC4 MUCL3 MUTYH MXRA5 MYC MYCL MYCN MYH7B MYNN MYO18B MYRF NAF1 NALCN NALF1 NAT1 NAT2 NBN NEB NEIL2 NEK10 NEXN NF1 NFE2L2 NFKB1 NFKB2 NFYC NHSL2 NKX2-1 NLRP2 NME1 NME1-NME2 NOCT NOD1 NOD2 NOS3 NOTCH1 NOTCH3 NOTCH4 NPAS2 NPAS3 NPAT NPRL3 NQO1 NR1I2 NR2F6 NR3C1 NR4A3 NRAS NRG1 NRXN1 NRXN3 NSRP1 NTHL1 NTRK2 NTRK3 NUDT1 NUMBL OAT OGG1 OPRM1 OR12D3 OR5V1 ORMDL1 OSBPL3 OSGEP OSGIN2 P2RX7 PAH PAK1 PAOX PAQR7 PARP1 PATL2 PAX8 PBX2 PC PCNA PCNX3 PDCD6 PDCD6IP PDLIM5 PDS5B PECAM1 PEDS1-UBE2V1 PER2 PER3 PET100 PGBD1 PGBD3 PHACTR2 PIEZO2 PIK3CA PIK3CB PIK3CG PIK3R1 PIN1 PINK1 PINLYP PIP4K2A PKD2L1 PLAU PLAUR PLB1 PLCE1 PLCH1 PLCXD3 PLIN3 PLOD2 PMS1 PMS2 POLA2 POLB POLK POLR1C POLR1G POLR1H POLR2E PON1 POT1 POU5F1 POU5F1B PPARD PPARG PPARGC1A PPP1R11 PPP1R13L PPP1R18 PPP2R1A PPP2R1B PPP2R5E PPP6C PRIMA1 PRIMPOL PRKDC PRKN PROM1 PRRC2A PRSS23 PSKH2 PSMA4 PSMB9 PSORS1C1 PSORS1C2 PTEN PTGS2 PTK2 PTK6 PTPN11 PTPN2 PTPN22 PXN RAB31 RAB4B RAC1 RACK1 RAD18 RAD23B RAD50 RAD51B RAD52 RAD9A RAF1 RALY RANBP2 RARB RASSF1 RASSF3 RASSF8 RB1 RBFOX1 RBMS3 RECK RET RETN REV1 REV3L REXO4 RGS17 RHOA RING1 RNF39 RNLS ROCK1 RORA RORB ROS1 RP1 RRM1 RRM2 RTEL1 RTN4 SATB1 SAXO1 SCGN SCRIB SCRN3 SDR9C7 SECISBP2L SEMA3B SEMA4G SEMA6D SERPINB10 SERPINB2 SERPINE1 SETD4 SEZ6L SFTA2 SFTPA2 SFTPB SGK1 SH2B3 SH3RF1 SIPA1 SIRPG SLC12A9 SLC16A1 SLC16A7 SLC17A1 SLC17A4 SLC19A1 SLC31A1 SLC38A4 SLC3A2 SLC44A4 SLC52A3 SLC5A10 SLC60A2 SLC67A1 SLCO1B3 SLCO1B3-SLCO1B7 SLF2 SLIT2 SLIT3 SMAD3 SMAD4 SMAD6 SNAI1 SOD1 SOD2 SOS1 SPACA6 SPATC1L SPINT2 SPP1 SRFBP1 SSPN ST6GAL1 STAMBPL1 STARD5 STAT3 STEAP1B STIM1 STK11 STK32A STK33 SULT1A1 SYN1 SYNE2 SYNE3 SYNGR2 TBC1D5 TBC1D9 TCERG1L TCF19 TCF7L2 TCHP TDP1 TEKT5 TENM4 TERF2 TERF2IP TERT TFEB TGFB1 TGFBR3L TGM5 THRB TIMP1 TLR1 TLR3 TLR4 TMA16 TMEM132C TMEM165 TMEM167A TMEM187 TMEM237 TMEM258 TNF TNFRSF10A TNFRSF1B TNFSF8 TNIK TNKS TNKS2 TNXB TOP1MT TOP2A TOX3 TP53 TP53BP1 TP53BP2 TP63 TP73 TRIM10 TRIM26 TRIM27 TRIM31 TRIT1 TRPM6 TRRAP TSBP1 TSC2 TTN TUBA1C TXNL4B TYMS U2AF1 UBE2V1 UBR1 UGT1A10 UGT1A6 UGT1A7 UGT1A8 UGT1A9 USHBP1 VARS2 VDR VEGFA VHL VSTM1 VTI1A VWF WDR26 WDR64 WEE1 WHR1 WLS WNK1 WWOX XAB2 XBP1 XKR6 XPA XPC XPO5 XRCC1 XRCC2 XRCC3 XRCC4 XRCC5 XRCC6 XRN2 XXYLT1 YAP1 YDJC ZBTB12 ZBTB37 ZEB1 ZFP57 ZMYND10 ZNF184 ZNF311 ZNF322 ZNF436 ZNF462 ZNF623 ZNRF3 ZSCAN12 ZSCAN23 ZSCAN25 ZSCAN31 ZZZ3
